Source: Rummagene, which extracts columns of genes from supplementary tables. Genes are given as human symbols even where the study used another organism, and not in the table's order.

Genes (545): ABCA1, ABCA9, ABI3BP, ACAN, ACOT13, ACP5, ACTA2, ACTN1, ADAM12, ADAMTS1, ADAMTS15, ADAMTS16, ADAMTS2, ADAMTS4, ADAMTS5, ADAMTS7, ADAMTS9, ADAMTSL3, ADD3, ADGRA2, ADGRD1, ADGRE1, ADGRG2, ADM5, ADRA2A, AFAP1, AFAP1L1, AGA, AGTR1, AHNAK, AKAP12, ALDH18A1, ALDH2, ALDH6A1, AMPH, ANG, ANGPTL2, ANGPTL4, ANGPTL6, ANKRD12, ANKRD29, ANKRD46, ANOS1, APLN, AQP3, ARHGAP28, ARHGEF15, ARHGEF25, ARL4D, ASB9, ASPA, ASPN, ATF3, ATP10A, AURKB, AUTS2, B3GAT1, B4GALT1, BACE2, BAG3, BCAR1, BCL3, BCL6B, BGN, BMAL2, BMP1, BMP4, BMP6, BMP7, BTC, C1QTNF3, C1QTNF5, C1QTNF6, C1QTNF7, C3, CA12, CA2, CA5B, CACFD1, CACNA1C, CACNB3, CADM3, CALCRL, CAMKK2, CBX7, CCBE1, CCDC3, CCL21, CCL8, CCN5, CCNB1, CCNF, CD209, CD302, CD82, CD93, CDC50B, CDCA7L, CDH11, CDHR1, CDHR5, CDK2AP1, CEMIP, CENPT, CFD, CFH, CHAD, CHI3L1, CHPF2, CHRD, CHRDL1, CHST15, CILP, CKAP4, CKS2, CLEC11A, CLEC3B, CLIC5, CLSTN2, CLU, CMKLR2, CNKSR3, CNN1, COL11A1, COL12A1, COL13A1, COL16A1, COL1A1, COL1A2, COL3A1, COL4A1, COL4A2, COL5A1, COL5A2, COL5A3, COL6A1, COL6A2, COL6A3, COMP, COQ8A, CPAMD8, CPQ, CPXM1, CPXM2, CR1, CR2, CRABP2, CREB3L1, CREBRF, CSRP2, CST3, CTHRC1, CTPS1, CUL7, CXCL14, CXCL2, CYP21A2, CYP4V2, DCN, DCTPP1, DDR2, DENND2A, DENND4C, DEPDC7, DHRS7, DKK2, DLL1, DLL4, DLX3, DMKN, DNASE1L3, DPYSL3, DYRK3, DYSF, EEIG1, EFNA1, EGR1, EMILIN1, ENAH, ENHO, ENO1, ENTPD4, EPHB4, EPM2AIP1, ERVW-1, ETS1, ETV5, EVA1A, F13A1, F5, FADS3, FAIM2, FAM180A, FBLIM1, FBP1, FGL2, FHL2, FKBP10, FKBP11, FKBP1B, FLVCR2, FN1, FNBP1L, FOLH1, FOLR2, FOS, FSCN1, GADD45B, GAL3ST4, GALE, GALNT15, GASK1B, GBE1, GDF10, GFUS, GHR, GJA1, GJA4, GJA5, GJC1, GNAT1, GPC1, GPR34, GPR4, GPR68, GPX3, GPX7, GPX8, GRB14, GSTT1, GUCA1B, GXYLT2, HBEGF, HDLBP, HHIPL2, HMOX1, HSD11B1, HSPB8, HTRA1, HTRA4, IDH2, IGF1, IGFBP4, IGFBP5, IGSF10, IL17RD, IL18R1, IL27RA, IL33, IL4R, IL6ST, IMPDH1, IQGAP2, ISM1, ITGA5, ITGAM, ITGB8, ITPR2, JADE1, KAT2B, KAZALD1, KCNE4, KCNG1, KCNJ8, KCNK6, KDELR2, KDELR3, KDR, KIAA1217, KIF12, KIF20A, KIF2C, KLF4, KLF5, LAMA2, LAMB1, LARP6, LCN2, LDHA, LHX6, LIMD2, LINGO1, LIPG, LNPEP, LRG1, LRRC58, LRRC59, LTBP2, LTC4S, LUZP1, LYSMD2, LYVE1, MAGED1, MAGED4B, MAGEL2, MAMDC2, MAP1B, MAP1LC3C, MAP2, MAP4K4, MAPK6, MARCO, MARK4, MATN4, MCAM, MCHR1, MCM2, MCOLN2, MCTP1, MDK, MFSD6, MICALL2, MMP1, MMP15, MMP2, MMP27, MS4A2, MT1A, MTARC2, MTR, MXRA5, MYBL2, MYLIP, MYO1D, MYO9A, MYOC, MYPN, NDRG2, NEK2, NET1, NFATC2, NFATC4, NFIL3, NIBAN2, NID2, NKAIN1, NKAIN2, NOCT, NOL3, NOVA1, NPHP4, NPM3, NPY1R, NRIP1, NRSN1, NTRK2, NXN, OLFML2B, OLFML3, OSBPL11, OSMR, P2RY14, P3H1, P3H3, P4HA2, P4HA3, PAIP2B, PAM, PANK3, PAPSS2, PCDH12, PCOLCE2, PCSK1N, PCSK5, PCSK6, PDE1C, PDE3B, PDGFA, PDGFD, PDK4, PDZRN3, PEBP4, PGBD5, PHC2, PIK3IP1, PIMREG, PIR, PKDCC, PKM, PLAC9, PLCB1, PLD1, PLD4, PLEKHA2, PLEKHG4, PLK1, PLOD1, PLOD2, PLPP3, PLSCR3, PLTP, PLXDC1, PMM2, PNKD, PODN, POLM, POMT1, POSTN, PPEF1, PPL, PPP4R1, PPRC1, PRRG4, PTGDR2, PTGR1, PTHLH, PTK7, PUSL1, PXDN, PYCR1, RAB11FIP2, RAB3D, RAI14, RAMP1, RASL11B, RASL12, RBP1, RCAN1, RCN1, RCN3, RETREG1, RGP1, RHOD, RNF122, ROBO4, RPUSD1, RRBP1, RRM2, RSPO2, RUFY3, RUNX1, RUNX2, S100A12, S100A8, S100A9, SAA4, SAMD14, SBNO2, SBSN, SCARF2, SCTR, SDC1, SDK1, SEC24D, SELENBP1, SEMA3B, SEMA3C, SEMA4F, SEMA7A, SERPINB10, SERPINE1, SERPINH1, SFRP2, SGCA, SGCG, SH3PXD2B, SHANK3, SHB, SHCBP1, SHOX2, SLA, SLC16A14, SLC25A15, SLC25A25, SLC2A1, SLC2A10, SLC2A3, SLC38A5, SLC7A8, SLCO2A1, SLITRK3, SMARCA4, SMO, SMPDL3B, SNAI2, SNED1, SOCS3, SPARC, SPATS2, SPHK1, SPON1, SPP1, SPRED3, SPSB4, SRD5A1, SRM, ST6GALNAC2, SYT12, TAC1, TAMALIN, TCEA3, TCEAL9, TEAD2, TEAD3, TEAD4, TENT5A, TGFB2, THBS1, THBS2, THBS3, THBS4, TIMP1, TIPARP, TLN2, TM2D2, TMEM200A, TMEM44, TMEM9, TMEM98, TMOD2, TMSB15A, TMTC1, TNC, TNFRSF12A, TNFSF18, TPI1, TPM1, TPM2, TPX2, TRIB3, TSLIG3A, TSPAN7, TTYH2, TUBA4A, TUBB, TUBB3, TWIST2, TXNIP, UAP1, UBE2C, UBR3, UHMK1, VCAN, VDR, VEGFD, VIT, VMP1, WDR62, WNT10B, ZBTB16, ZDHHC17, ZEB2, ZNF385B, ZNF662, ZNF770
Column: pone.0229449.s002.xlsx-SIG_DE_5_DAYS_POST-INJURY-Gene_symbol
Caption: top 10 most significantly changed genes in comparison to intact controls are shown (see **S1 Table**)  Transcriptional response of synovium to joint injury.All significant transcriptome-wide gene expression changes are included.(XLSX)  Click here for additional data file

Genes (461): AACS, ABCA9, ABCC9, ABI3BP, ACAN, ACP5, ACTN1, ADAM12, ADAM19, ADAMTS1, ADAMTS12, ADAMTS15, ADAMTS16, ADAMTS2, ADAMTS4, ADAMTSL3, ADGRG2, ADO, ADRA2A, ADRB2, AHNAK, ALDH18A1, ALDH2, AMPH, ANGPTL2, ANGPTL6, ANKH, ANKRD12, ANKRD29, ANKRD44, ANXA8, APBB2, AQP3, ARHGAP28, ARHGEF10L, ARHGEF25, ASPA, ASPN, ATG4A, ATP10A, ATP2B1, AUTS2, B3GAT1, B4GALT1, BAALC, BACE2, BAG3, BBS9, BCL3, BCO2, BGN, BICC1, BMP1, BMP4, BNC2, BTC, C1QTNF3, C1QTNF5, C1QTNF6, C1QTNF7, C3, C5AR1, C5AR2, CA12, CA2, CA5B, CACNA1C, CACNB3, CALCRL, CBX7, CCBE1, CCDC141, CCDC150, CCDC86, CCL21, CD14, CD5L, CDCA7L, CDH11, CDH23, CDHR1, CDHR4, CDHR5, CFB, CFD, CFH, CGREF1, CHAD, CHI3L1, CHPF2, CHRD, CLCN3, CLEC1A, CLIC5, CLU, CMKLR2, CNKSR3, COL11A1, COL12A1, COL13A1, COL16A1, COL1A1, COL1A2, COL3A1, COL5A1, COL5A2, COL6A3, COMP, CORO7, CPAMD8, CPXM1, CR1, CR2, CRABP1, CRABP2, CREB3L1, CREBRF, CRYBG3, CSF1R, CSRP2, CST3, CTHRC1, CTPS1, CUL7, CXCL14, CXCL2, CXCL9, CYBB, CYP4V2, DCTD, DDR1, DDR2, DENND2A, DENND4C, DKK2, DKK3, DLX3, DMKN, DNASE1L3, DPP4, DPYSL3, DUOX2, DUOXA2, ECM2, EFNA1, EFNB2, EGR1, EGR2, ELL3, ENHO, ENTPD4, EPB41L1, EPHB4, EXT1, F13A1, F5, FAIM2, FBLIM1, FCN1, FGF18, FGF2, FGF7, FGL2, FIBIN, FKBP10, FKBP11, FKBP1B, FKBP7, FLNC, FLVCR2, FMOD, FN1, FNDC1, FOLH1, FOLR2, FUT1, GADD45B, GAL3ST4, GALNT15, GASK1A, GATM, GBE1, GDF10, GFRA3, GHR, GJA1, GJA4, GLCCI1, GNA15, GNAT1, GPC1, GPR34, GPX3, GPX7, GPX8, GRAPL, GRB14, GRIA2, GUCA1B, GXYLT2, HBEGF, HHIPL1, HHIPL2, HK3, HOPX, HSD11B1, HTRA1, HTRA3, HTRA4, IDO1, IER2, IGFBP2, IGFBP3, IGFBP4, IGFBP5, IGSF10, IKBIP, IL17RD, IL18R1, IL33, IL6ST, IQGAP2, ITGAM, ITGB8, KANK1, KAZALD1, KCNE3, KCNE4, KCNJ8, KCNK6, KCTD12, KDELR3, KERA, KIAA1217, KLF5, LAMA2, LAMA3, LAPTM5, LCN2, LHX6, LIPG, LNPEP, LRG1, LRRC59, LTBP2, LTC4S, LYSMD2, LYVE1, MAGED1, MAGED4B, MAGEL2, MAMDC2, MAP1B, MAP1LC3C, MAP2, MARCKS, MATN4, MBP, MCAM, MCTP1, MDK, ME1, MFAP2, MFSD6, MGP, MMP1, MMP11, MMP14, MMP2, MMP27, MMP9, MMRN1, MPEG1, MRPS6, MS4A2, MTR, MXRA5, MYOC, MYPN, NDRG2, NET1, NFATC4, NKAIN1, NKAIN2, NOL3, NPM3, NPY1R, NRIP1, OLFM1, OLFML2B, OLFML3, OSBPL11, OSMR, OTULINL, P2RY14, P3H1, P3H3, P4HA2, P4HA3, PADI2, PCK2, PCSK6, PDE3B, PDIA5, PDK4, PDZRN3, PEBP4, PFKFB3, PGBD5, PGGHG, PHC2, PI16, PIEZO2, PIK3IP1, PKDCC, PLAU, PLBD1, PLCB1, PLD4, PLEKHA2, PLEKHG4, PLK2, PLOD2, PLPP1, PLTP, PLXDC1, PNKD, PODNL1, PODXL, POLM, POSTN, PPEF1, PRELP, PRRG4, PRSS35, PSAP, PSTPIP1, PTGDR2, PTGIR, PTGR1, PTHLH, PTK7, PURA, PYCR1, RAMP1, RASL11A, RASL11B, RBP1, RCAN1, RCN1, RCN3, RERG, RETREG1, RGP1, RHOD, RHOJ, RIN2, RNASE6, RNF128, RNF181, RRBP1, RSPO2, RSPO4, RUNX1, RUNX2, S100A9, SAA4, SAMD14, SBSN, SCARA3, SCTR, SDC1, SDK1, SDS, SEC24D, SELPLG, SEMA3G, SERPINB10, SERPINH1, SFRP2, SGCA, SGCG, SH2D6, SH3PXD2B, SHB, SHOX2, SLC12A7, SLC25A25, SLC38A5, SLC6A4, SLC7A8, SLCO2A1, SLITRK3, SMAD1, SORD, SOX5, SPAG9, SPARC, SPARCL1, SPATS2, SPI1, SPON1, SPP1, SPSB4, SUN2, SYNGR1, TAC1, TAMALIN, TCEA3, TCEAL9, TEAD2, TEAD3, TEAD4, TESC, TGFB3, TGM2, THBD, THBS1, THBS2, THBS3, THBS4, THPO, TIMP3, TLN2, TM2D2, TMEM200A, TMEM44, TMEM98, TMOD2, TMTC1, TNC, TNFAIP1, TNFSF18, TNS1, TPCN1, TPM1, TPT1, TRAF3IP2, TREM2, TRIB3, TSLIG3A, TSPAN7, TTLL13, TTYH2, TUBA4A, TUBB3, TWIST2, UHMK1, UPP1, VCAN, VIT, VMP1, WNT10B, WNT2, ZBTB16, ZBTB7C, ZBTB8A, ZEB2, ZFP36L2, ZNF385B, ZNF395
Column: pone.0229449.s002.xlsx-SIG_DE_9_DAYS_POST-INJURY-Gene_symbol

Genes (575): A4GALT, AACS, ABCA1, ABCA9, ABHD17A, ABI3BP, ACAN, ACAP2, ACKR1, ACTN1, ADAM12, ADAMTS1, ADAMTS12, ADAMTS15, ADAMTS16, ADAMTS2, ADAMTS5, ADAMTSL3, ADCY9, ADD1, ADM, ADO, ADRA2A, AGPAT1, AGTR1, AKAP12, AKT2, ALDH18A1, ALDH2, ALDH6A1, AMPH, ANAPC11, ANGPTL2, ANKRD12, ANKRD13D, ANKRD29, ANKRD39, ANKRD44, ANOS1, ANXA8, APIP, APOD, APOE, AQP3, ARB2A, ARHGAP28, ARHGEF10L, ARID5A, ARL4D, ARSJ, ASPN, ATG4A, ATP10A, AUTS2, AXIN1, B3GAT1, B3GAT3, B4GALT1, BAALC, BACE2, BAD, BBS9, BICC1, BMAL1, BMP1, BMP4, BMP7, BNC2, BNIP3, BOC, BTC, BTG2, BZW2, C1QTNF3, C1QTNF5, C1QTNF6, C1QTNF7, C4A, C5AR2, CA12, CADM3, CALCRL, CAPN5, CASTOR1, CBX7, CCBE1, CCDC124, CCDC86, CCL21, CCL3L1, CCL8, CD14, CD151, CD55, CDC42EP2, CDC50B, CDCA7L, CDH11, CDHR1, CDHR4, CDHR5, CDK6, CFD, CH25H, CHI3L1, CHRDL1, CHSY1, CILP, CITED2, CKS2, CLCN3, CLDN5, CLEC1A, CLEC3B, CLIC5, CLMP, CLOCK, CLPP, CNKSR3, COL12A1, COL1A1, COL1A2, COL3A1, COL5A2, COL6A3, COL8A1, COMP, COPS7A, COPZ2, COQ8A, CORO7, COX8A, CPAMD8, CPEB4, CPXM2, CRABP2, CREB3L1, CREBRF, CREBZF, CRYBG3, CSF1R, CSRP2, CST3, CTHRC1, CTPS1, CTSZ, CXCL14, CXCL2, CYP1B1, CYP21A2, CYP27A1, CYP4V2, DDR2, DEAF1, DECR2, DENND2A, DENND4C, DESI2, DIPK1B, DKK2, DKK3, DMKN, DNAJB2, DNAJC8, DNASE1L2, DNASE1L3, DPM3, DPP4, DPYSL3, DVL1, E2F3, ECHDC3, ECM2, EEF1D, EFHD1, EGR1, EGR2, ELN, EMID1, EML1, ENAH, ENHO, ENPP1, ENPP2, ERBIN, ERVW-1, EVA1A, F13A1, F3, F5, FAIM2, FAM107A, FAM117A, FAM171B, FAM53B, FAP, FBLIM1, FBP1, FBXW5, FCN1, FCN2, FGF2, FHIP2A, FIBIN, FKBP11, FLOT2, FLT3LG, FMO1, FN1, FN3K, FNBP1L, FNDC1, FOLH1, FOLR2, FOS, FOXO3, FOXP1, GADD45GIP1, GAL3ST4, GALNT12, GALNT15, GASK1B, GATD1, GBE1, GDF10, GHR, GJA1, GJC1, GNAT1, GPC3, GPR146, GPX3, GPX7, GPX8, GSDMD, GUCA1B, GXYLT2, H1-10, HAVCR2, HBEGF, HDAC10, HIGD1B, HIPK4, HOXA10, HOXA6, HPCA, HPRT1, HSD11B1, HSPA12B, HTRA1, HTRA4, IER2, IFNAR2, IGF2, IGFBP3, IGFBP5, IGSF10, IGSF8, IL17RD, IL27RA, IL6ST, IRF7, ISM1, ITGB8, ITIH4, ITIH5, IZUMO4, JADE2, JUN, KANK1, KAZALD1, KCNG1, KCNJ8, KCNK13, KCNK6, KCTD12, KDELR3, KDR, KIAA0513, KIAA1217, KIFC3, KLF11, KLF4, KLF5, LAMA2, LAMB1, LATS1, LCN2, LINGO1, LMF1, LNPEP, LRRC14, LRRC36, LRRC58, LRRC8C, LRRTM4, LTBP2, LTBP3, LTC4S, LUZP1, LXN, MAFK, MAGED4B, MAMDC4, MAN1A2, MAP1B, MAP1LC3C, MAP1S, MAPK6, MARCKS, MARCO, MARVELD1, MATN4, MBP, MCAM, MDM4, METRNL, METTL21A, MGLL, MGMT, MGST2, MID2, MIGA2, MMP1, MMP2, MMP27, MMP8, MMRN1, MPG, MRPL55, MRPS6, MS4A2, MTARC1, MTR, MTREX, MXRA5, MYLIP, MYO1D, MYO9A, MYOC, MYOF, MYPN, NCALD, NDFIP1, NDRG2, NELL2, NET1, NEURL2, NFATC2, NFKBIZ, NIN, NKAIN2, NME3, NOVA1, NPEPL1, NR1H2, NR4A1, NRIP1, NTN1, NTRK2, NUBP2, NUDCD3, NUFIP2, OLFML1, OLFML2B, OSBPL11, OSBPL6, OSMR, OSTC, P3H2, P4HA3, PAIP2B, PALM, PANK3, PAPSS2, PAQR6, PCOLCE2, PCP4L1, PCSK1N, PCSK6, PDE1C, PDE3B, PDGFD, PDK4, PDLIM1, PDLIM2, PDPN, PDZRN3, PEBP4, PEPD, PFKFB3, PFKL, PHC2, PKD1, PLAAT3, PLBD1, PLCB1, PLCD3, PLD4, PLEKHA6, PLEKHF1, PLEKHG4, PLOD2, PLPP1, PLPP3, PLXDC1, PNPLA2, PODN, PODXL, POSTN, PPL, PPM1F, PPP1R16A, PPRC1, PRG4, PROCR, PSTPIP1, PTGDR2, PTGS1, PTK7, PTPRCAP, PTPRS, PTPRU, PTX3, PURA, RAB11FIP2, RAI14, RAMP1, RAP2B, RAP2C, RAPH1, RARRES1, RASL11A, RBP4, RCAN1, RCN1, RENBP, REXO4, RGMA, RGP1, RGS5, RHBDD2, RHBDD3, RHOD, RIN2, RIPOR3, RNF122, RNH1, ROBO1, ROGDI, RPL18, RSPO2, RTL6, RUNX2, S100A9, SAA4, SAMD14, SBSN, SCAND1, SCARF1, SCTR, SCUBE1, SCUBE2, SDC1, SDS, SEC24D, SELENBP1, SEMA3B, SEMA3G, SEMA4F, SERPINE1, SESN3, SFRP2, SGCA, SGSH, SH3GLB2, SH3PXD2B, SHOX2, SIK2, SLA, SLC12A7, SLC16A14, SLC25A22, SLC27A1, SLC27A3, SLC45A4, SLC66A1, SLC75A1, SLC7A8, SLCO2A1, SLIT3, SLX9, SMAD1, SNCAIP, SNTB1, SNX15, SNX25, SOD3, SPAG9, SPARC, SPATS2, SPI1, SPOCK2, SPON1, SPP1, SPRY2, SRD5A1, SUN2, SYNGR1, SYTL2, TADA2B, TALDO1, TCEAL9, TEAD4, TELO2, TENT5A, TGM2, THAP3, THBS2, THBS4, THRA, TLN2, TM4SF1, TMEM141, TMEM200A, TNC, TNFAIP1, TNK2, TNXB, TOLLIP, TP53INP2, TPM1, TPM4, TPR, TPT1, TRABD, TRAF2, TRAPPC5, TSHZ2, TSKU, TSLIG3A, TSPAN11, TSPAN18, TSPAN4, TSPO, TTYH2, TUBA4A, TUBB3, TXN, TXNDC8, TXNIP, UBALD2, UBL5, UBL7, UBR3, UHMK1, VASH2, VEGFA, VGLL4, VIT, VMA22, VMP1, VWA1, WDR13, WDR81, WNT10B, ZBTB16, ZBTB4, ZDHHC17, ZFP36L2, ZFYVE21, ZNF205, ZNF346, ZNF385B, ZNF395
Column: pone.0229449.s002.xlsx-SIG_DE_14_DAYS_POST-INJURY-Gene_symbol

Paper: PMC7046188
